Paper: PMC9243249
Source: Rummagene, which extracts columns of genes from supplementary tables. Genes are given as human symbols even where the study used another organism, and not in the table's order.

Column: 41598_2022_Article_15213.nxml--ASIA_injury_level
Caption: Thirty-five participants were recruited: **2**  CNP participant demographicsT12C4L1T6T4T8C6
Genes (6): C4A, C6, CD1A, CD4, CD6, CYRIB
